Source: Rummagene, which extracts columns of genes from supplementary tables. Genes are given as human symbols even where the study used another organism, and not in the table's order.

Genes (7): CDIN1, PLD1, LPAR1, C8orf82, XPO6, AKT2, SLC1A4
Column: 41598_2018_Article_31395.nxml--logistic
Caption: top-10 ranked genes selected by different methods in real datasets are listed in Tables 6–**9**  The genes selected by different methods in GSE32603EMBROR2GRB2TMEM242HPSETPD52L2

Genes (7): C8orf82, NUP155, WDHD1, NFATC2IP, XPO6, IFT43, PCDH18
Column: 41598_2018_Article_31395.nxml--AL-lo
Caption: top-10 ranked genes selected by different methods in real datasets are listed in Tables 6–**9**  The genes selected by different methods in GSE32603EMBROR2GRB2TMEM242HPSETPD52L2

Genes (8): NFATC2IP, C8orf82, AKT2, SLC1A4, WDHD1, PLD1, RPL13A, PML
Column: 41598_2018_Article_31395.nxml--SSL-lo
Caption: top-10 ranked genes selected by different methods in real datasets are listed in Tables 6–**9**  The genes selected by different methods in GSE32603EMBROR2GRB2TMEM242HPSETPD52L2

Genes (7): UBE2W, PRDM4, CDKN1B, CIMIP2C, ZSCAN9, TAF8, MTSS1
Column: 41598_2018_Article_31395.nxml--ASSL-lo
Caption: top-10 ranked genes selected by different methods in real datasets are listed in Tables 6–**9**  The genes selected by different methods in GSE32603EMBROR2GRB2TMEM242HPSETPD52L2

Genes (7): ARL2BP, SUPT20H, UFC1, STK3, TMEM242, EPHB1, GRB2
Column: 41598_2018_Article_31395.nxml--Auto-ASSL_A
Caption: top-10 ranked genes selected by different methods in real datasets are listed in Tables 6–**9**  The genes selected by different methods in GSE32603EMBROR2GRB2TMEM242HPSETPD52L2

Genes (6): C8orf82, ATP6V1D, XPO6, IFT43, ADD3, NUP155
Column: 41598_2018_Article_31395.nxml--Auto-ASSL_B
Caption: top-10 ranked genes selected by different methods in real datasets are listed in Tables 6–**9**  The genes selected by different methods in GSE32603EMBROR2GRB2TMEM242HPSETPD52L2

Paper: PMC6115447
